Paper: PMC9187852
Gene lists read by software from the paper's tables and supplementary files (Rummagene). Names were converted to human gene symbols, whatever the organism studied; row order is not kept.

Column: v1.xml-Table_1-No
Genes (13): C2, C4A, C6, C5, C7, C12orf57, TBL1XR1, C9, SUPT20H, PLAC8, NUCLEOLIN, BBS9, C3
